Paper: PMC12772023
Source: Rummagene, which extracts columns of genes from supplementary tables. Genes are given as human symbols even where the study used another organism, and not in the table's order.

Column: 12885_2025_15276_MOESM4_ESM.xlsx-Supplementary_Table_1-Unnamed_1
Genes (6): CCR7, CD28, CD4, CD69, CD8A, PTPRC
